Paper: PMC9678079
Gene lists read by software from the paper's tables and supplementary files (Rummagene). Names were converted to human gene symbols, whatever the organism studied; row order is not kept.

Column: Table_2.xlsx-2-fold_change_cut_off_JOE_SET-Gene_name
Caption: off was imposed on the significantly changed DEGs and 1131 genes were obtained ( **Supplementary Table 2**)  JOE set genes (n=1131), Fold Change (FC) = 2, adjusted p-value < 0.05  Click here for additional data file
Genes (944): ABCA1, ABCB10, ABCG2, ABHD17B, ABHD8, ACAP1, ACOT11, ACSL4, ACVR1C, ADAM12, ADAMTS19, ADAMTS9, ADAMTSL1, ADAT2, ADCY5, ADCY7, ADGRA2, ADGRG2, ADGRL3, ADIPOR2, ADORA2B, AFAP1L2, AGAP2, AGPS, AGR3, AGT, AGTR1, AHNAK2, AIF1, AK4, AKAP6, AKAP7, AKR1B1, AKT3, ALDH1A3, ALDH3B2, ALDOA, ALOX5AP, ALX1, AMOT, ANKRD1, ANKRD33B, ANKRD34A, ANKRD34B, ANOS1, ANTXR2, AOAH, AOX1, APOBEC3C, APOD, APOE, APOL6, ARAP3, AREG, ARHGAP15, ARHGAP25, ARHGAP9, ARHGDIB, ARHGEF6, ARL4C, ARMH1, ARRDC3, ARSG, ARSJ, ART4, ASB2, ASCL1, ASPH, ASPHD2, ASS1, ASTL, ATL1, ATP2B1, ATP6V0A4, ATP6V0D2, ATP6V1C2, ATP8B3, ATP8B4, AZGP1, B3GNT5, B3GNT7, B3GNT9, B4GALNT2, B4GALT6, BAG3, BCAT1, BCL11A, BDKRB2, BHLHE41, BIN2, BIRC3, BLNK, BMERB1, BMP1, BMPER, BMPR1B, BNIPL, BRINP2, BTC, BTG2, BTG3, BTN3A2, C12orf56, C16orf54, C19orf38, C1RL, C3orf18, C3orf70, C8orf48, CA2, CA8, CACNA1D, CACNA2D3, CACNA2D4, CADM1, CALCR, CALML5, CAMK1, CAPN13, CAPN9, CASP1, CASP10, CAV1, CAV2, CBR3, CCDC110, CCDC148, CCDC150, CCDC82, CCDC83, CCDC88B, CCL5, CCNO, CCR1, CCT6B, CD180, CD300A, CD33, CD36, CD37, CD38, CD53, CD69, CD70, CD82, CD84, CD8A, CD93, CDC42EP3, CDCA2, CDH18, CDK14, CDKL1, CDKN2A, CDKN2D, CEACAM6, CECR2, CEMIP2, CENPW, CES1, CFAP144, CHAC1, CHRNA3, CHST11, CHST2, CIMAP3, CITED2, CLCF1, CLEC12A, CLEC2B, CLEC3A, CLEC5A, CLEC9A, CNGB3, CNTLN, CNTNAP2, COL12A1, COL21A1, COL24A1, COL27A1, COL5A1, COL5A2, COL6A3, COL8A2, COL9A3, COLEC12, COPZ2, CORO2A, COXFA4L3, CPEB1, CPNE8, CREG2, CRLF1, CRNN, CSF1R, CSF3R, CSMD3, CSTA, CTDSPL, CTF1, CTNNA3, CTSC, CTSG, CTSS, CXADR, CXCL14, CXCL8, CXCR4, CXXC4, CYBB, CYBRD1, CYP24A1, CYP26B1, CYP2J2, CYSLTR1, CYTH4, CYTIP, DAB2, DAPK1, DAPP1, DCDC2, DDX3Y, DEF6, DEGS2, DENND1C, DENND3, DHRS2, DHRS3, DHX58, DIPK1A, DIRAS2, DLX3, DMD, DMRTA1, DNAAF3, DNAJC6, DNASE1L2, DOCK11, DOK2, DPYD, DSEL, DUSP10, DUSP4, DUSP6, DYSF, DZIP1, EAF2, EBF4, EFEMP1, EIF1AY, EIF4A1, ELMO1, ELOVL3, EME1, EMILIN1, EMILIN2, EMP1, ENKD1, ENTREP1, EOMES, EPAS1, EPB41L3, EPB41L4A, EPHA2, EREG, ERFE, ERP27, ESCO2, ETV5, EVI2A, EVI2B, EYA4, F2RL1, FABP6, FAM131C, FAM178B, FAM181B, FAM184B, FAM234B, FAM43A, FAM81A, FAXDC2, FBLN2, FBN2, FBXL2, FBXO43, FBXO48, FCER1G, FCGR1A, FCGR2A, FCGRT, FERMT1, FERMT3, FEZ1, FGF12, FGF2, FGL2, FGR, FHL1, FLI1, FLT3, FLT4, FOLR1, FOXN1, FREM2, FRK, FRY, FUT4, FXYD3, FXYD5, FYB1, FYB2, FYN, GAB3, GAL, GALM, GALNT16, GAPT, GATA4, GCNT1, GCNT4, GEM, GFI1, GINS4, GIPR, GJB7, GLIPR1, GMFG, GNA15, GNB4, GOLGA8N, GPC6, GPHN, GPNMB, GPR132, GPR158, GPR19, GPR37L1, GPR65, GPRC5C, GRAMD1C, GREP1, GRIN2D, GSC, GSDMB, GSDMD, GSTP1, H2BC3, H3C1, H4C1, H4C13, HACD4, HAL, HAPLN3, HCLS1, HCN4, HDX, HEATR4, HEBP1, HECW2, HFE, HLA-B, HLA-DRA, HLA-DRB1, HNMT, HOXA7, HOXA9, HOXC11, HPGD, HPN, HRK, HSD17B1, HSD17B11, HSF2BP, HSPA6, HTR2C, HUNK, HVCN1, HYAL3, HYCC1, HYKK, ID1, IFIT1, IFRD2, IGF2BP2, IGFBP5, IGFBP7, IGIP, IGSF10, IL10RA, IL11, IL12RB2, IL15RA, IL16, IL1B, IL1RN, IL20, IL4I1, INAFM1, ING2, INHBA, INPP5J, IRAK3, IRF8, IRS2, IRX3, ITGA4, ITGAX, ITGB2, ITGB6, ITGB7, ITM2C, ITPR1, ITPRID1, ITPRIPL2, JAK2, JAM2, JAML, JMJD6, KBTBD11, KCNA3, KCNC4, KCNE5, KCNH3, KCNJ13, KCNJ3, KCNK2, KCNK5, KCNMB4, KCNN2, KCNV1, KCTD12, KDM5D, KIAA1614, KIF13B, KIF17, KIF21B, KIF26A, KITLG, KLF2, KLHDC7A, KLHL13, KLHL4, KLHL6, KLK6, KREMEN2, KRT13, KRT14, KRT15, KRT16, KRT19, KRT4, KRT6C, KRT83, L1CAM, LAIR1, LAMB1, LAMP5, LAPTM5, LAT2, LCP1, LCP2, LDHB, LGALS1, LGALS3BP, LGALS9, LIFR, LILRA1, LILRB1, LILRB4, LIMCH1, LIMD2, LINGO1, LMO2, LONRF2, LONRF3, LOXL2, LPAR6, LPCAT1, LPL, LPXN, LRIG1, LRRC8C, LST1, LTBP1, LUZP2, LY75, LY86, LY9, LYL1, LYPD6, LYZ, MAFB, MAGED4, MAGIX, MAMLD1, MAP4K1, MAP6, MARK1, MBP, MCHR2, MDGA2, ME2, ME3, MEF2C, MEFV, MEIS1, MFNG, MFSD6, MGP, MICAL1, MILR1, MKX, MLC1, MMP14, MMP16, MMP9, MMRN1, MNDA, MNS1, MPEG1, MPP1, MPV17L, MPZL2, MRAS, MRC2, MS4A3, MS4A6A, MS4A7, MSMB, MSN, MT2A, MTAP, MUC5AC, MVB12B, MX2, MYADM, MYO1F, MYO1G, MYORG, MYOZ1, MYRIP, NALF1, NBL1, NBPF4, NCAM1, NCF2, NCF4, NCKAP1L, NECAB1, NECTIN3, NEK2, NFAM1, NKAIN1, NLRP3, NMNAT2, NMNAT3, NOD2, NOS3, NOX5, NPAS3, NPR1, NPY1R, NPY5R, NQO1, NRG3, NRROS, NTN4, NTRK3, NUDT8, NUTM2E, NXF3, OAZ3, ONECUT1, OR8A1, ORC1, ORM1, OSBPL3, OSCP1, OTULINL, P2RX1, P2RX2, P2RX5, PACC1, PAG1, PAH, PALD1, PALM2AKAP2, PARP10, PARP9, PARVG, PAX9, PCDH10, PCDH19, PCDH7, PCDH8, PCDHB15, PCSK2, PDE3B, PDE5A, PDK4, PDZK1, PECAM1, PELI2, PGM5, PHACTR3, PHF21B, PHGDH, PHLDB2, PIERCE2, PIK3AP1, PIK3CG, PIK3R5, PITX1, PIWIL4, PKD1L2, PKIA, PKIB, PLA2G3, PLAAT2, PLAC1, PLAC8, PLAT, PLAU, PLAUR, PLBD1, PLCB2, PLCL1, PLCL2, PLCXD2, PLCXD3, PLD4, PLEK, PLEKHF1, PLEKHG6, PLEKHS1, PLLP, PLPP3, PLXNA2, PLXNC1, POPDC1, POTEF, PPARG, PPP1R16B, PRKCB, PRLR, PRR5L, PRRG1, PRSS23, PSAT1, PSCA, PSG4, PSG5, PSMB8, PSTPIP1, PTAFR, PTGS1, PTHLH, PTK2B, PTPN21, PTPN22, PTPRC, PTPRN2, PTPRQ, PYGM, RAB34, RAB39B, RAB44, RAB6D, RAC2, RAD51AP1, RASAL3, RASGRP2, RASGRP4, RASL10A, RASSF2, RASSF4, RASSF5, RBM24, RBP1, RCOR2, RCSD1, RDH16, RDM1, RECK, REG4, REXO5, RFLNB, RFTN1, RFTN2, RFX3, RFX8, RGL3, RGPD5, RGS1, RGS16, RGS18, RHOB, RIBC2, RIMKLA, RIMS2, RIPOR3, RNASE2, RNASE6, RND3, RNF207, RORC, RPS4Y1, RTKN, RTL5, RUBCNL, RUNX2, RWDD4, RXFP1, S100A14, S100A4, S100P, SACK1E, SACK1F, SAMD9, SAMD9L, SASH3, SAT1, SATB1, SCIN, SCNN1A, SCNN1B, SCNN1G, SCUBE2, SDR16C5, SELENBP1, SELL, SELPLG, SEMA3B, SEMA5A, SEMA6A, SEPTIN10, SEPTIN6, SERF1B, SERHL2, SERPINA1, SERPINB8, SERPINB9, SERPINE1, SERPINF1, SFTPD, SH2D3C, SH2D5, SH3TC2, SHH, SIGLEC15, SIPA1L1, SIRPA, SIRPB1, SLA, SLC16A4, SLC17A9, SLC18B1, SLC19A2, SLC25A4, SLC27A6, SLC28A3, SLC2A10, SLC2A14, SLC2A3, SLC2A4, SLC2A5, SLC30A3, SLC40A1, SLC43A3, SLC44A3, SLC47A1, SLC4A10, SLC5A8, SLC6A3, SLC7A11, SLFN5, SLITRK4, SLITRK5, SMAD9, SMARCA1, SMC1B, SMIM22, SMPDL3A, SMTNL2, SNCA, SNTA1, SNTB1, SOCS1, SOCS3, SOWAHB, SOX2, SOX3, SOX9, SPAM1, SPATA17, SPATA9, SPEG, SPI1, SPN, SPOCK1, SPON2, SPRED1, SPRR3, SPRY2, SPSB1, SRGN, SRMS, ST3GAL3, ST3GAL4, ST6GAL1, ST6GALNAC2, STAR, STARD8, STATH, STC1, STC2, STING1, STK31, STMN3, STON1, STRA6, SYBU, SYDE1, SYK, SYNDIG1, SYNPO, SYNPO2, SYT10, SYT17, SYT3, TAGAP, TASL, TBXAS1, TCF7L1, TDRD5, TEC, TENM3, TENT5B, TESC, TET2, TEX15, TEX19, TFAP2A, TGFBI, TGM2, TIFAB, TIMP3, TLE4, TLR1, TLR4, TMC8, TMEM132B, TMEM139, TMEM140, TMEM163, TMEM164, TMEM229A, TMEM26, TMEM37, TMEM45A, TMEM45B, TMEM59L, TMEM71, TMPRSS2, TMPRSS3, TNF, TNFAIP2, TNFAIP8, TNFRSF10A, TNFRSF18, TNFRSF1B, TNFSF13B, TNS4, TP63, TRAF3IP3, TRANK1, TRHDE, TRIL, TRIM14, TRIM22, TRIM47, TRPV2, TSPAN1, TSPAN5, TSPOAP1, TUBA4A, TUBE1, TYROBP, UBA7, UBE2L6, UBE2QL1, UNC5C, UPK2, UTY, VAMP7, VAT1L, VCAN, VEPH1, VIM, VSIR, WAS, WDR31, WDR49, WDR76, WFIKKN1, WNT2B, WNT5B, WWC2, XAF1, XG, XKRX, YJEFN3, ZBTB18, ZC3H12D, ZDHHC2, ZDHHC21, ZFY, ZIC3, ZNF221, ZNF222, ZNF264, ZNF320, ZNF333, ZNF347, ZNF426, ZNF441, ZNF486, ZNF488, ZNF521, ZNF530, ZNF532, ZNF543, ZNF546, ZNF583, ZNF610, ZNF613, ZNF695, ZNF711, ZNF804B, ZNF829, ZNF850, ZNF860, ZSCAN18

Column: Table_3.xlsx-E2F-Gene
Caption: probably induced a larger repertoire of cell proliferation genes as compared to ER ( **Supplementary Table 3**)  List of specific pathway genes and their level of expression in JOE and ESR1 KD datasets  Click here for additional data file
Genes (85): AK2, ATAD2, AURKA, AURKB, BRCA1, BRCA2, CCNE1, CDC20, CDC25A, CDCA3, CDKN2A, CDKN2C, CENPM, CHEK1, DCK, DDX39A, DEK, DEPDC1, DIAPH3, DLGAP5, DNMT1, DONSON, DSCC1, E2F8, EZH2, GINS3, GINS4, HMGA1, HMGB2, HMMR, HNRNPD, KIF18B, KIF2C, KIF4A, LBR, LIG1, LMNB1, LYAR, MAD2L1, MCM2, MCM3, MCM4, MCM5, MCM6, MKI67, MLH1, MTHFD2, MYBL2, NAA38, NASP, NCAPD2, ORC6, PCNA, PLK1, PLK4, POLD2, POLD3, PRIM2, PSMC3IP, PTTG1, RAD51AP1, RAD51C, RBBP7, RFC2, RFC3, RPA1, RPA2, RPA3, RRM2, SMC1A, SMC4, SPC25, SSRP1, STMN1, SUV39H1, TACC3, TCF19, TMPO, TOP2A, TP53, TRIP13, TUBB, TUBG1, UBE2S, UBE2T

Column: Table_3.xlsx-G2M-Gene
Genes (73): ABL1, AURKA, AURKB, BRCA2, BUB1, CCNA2, CDC20, CDC25A, CDC45, CDC6, CDKN2C, CENPA, CHAF1A, CHEK1, CHMP1A, DBF4, DDX39A, E2F1, E2F4, EZH2, FBXO5, GINS2, HMGA1, HMMR, HNRNPD, HNRNPU, INCENP, KIF11, KIF15, KIF20B, KIF23, KIF2C, KIF4A, LBR, LMNB1, MAD2L1, MCM2, MCM3, MCM5, MCM6, MEIS1, MEIS2, MKI67, MT2A, MYBL2, NASP, NDC80, NEK2, NUP50, ORC6, PLK1, PLK4, POLQ, PRIM2, PTTG1, RAD54L, RBL1, RPA2, SAP30, SMC1A, SMC2, SMC4, SNRPD1, STIL, STMN1, SUV39H1, TACC3, TMPO, TOP2A, TPX2, TRAIP, TTK, UBE2S

Column: Table_3.xlsx-Mitotic_Spindle-Gene
Genes (46): ABL1, ABR, ANLN, ARAP3, ARHGEF3, ARL8A, AURKA, BRCA2, BUB1, CDC42EP1, CEP131, CEP57, CKAP5, CNTROB, DLGAP5, EPB41L2, FBXO5, FSCN1, GEMIN4, HOOK3, INCENP, KIF11, KIF15, KIF20B, KIF23, KIF2C, KIF4A, KNTC1, LMNB1, MYO1E, NDC80, NEDD9, NEK2, NET1, PLEKHG2, PLK1, SAC3D1, SASS6, SHROOM1, SMC1A, SMC4, TAOK2, TOP2A, TPX2, TTK, TUBA4A
